Source: Rummagene, which extracts columns of genes from supplementary tables. Genes are given as human symbols even where the study used another organism, and not in the table's order.

Genes (27): CCL1, CCL11, CCL13, CCL14, CCL15, CCL17, CCL2, CCL20, CCL23, CCL24, CCL26, CCL27, CCL3, CCL4, CCL5, CCL7, CCL8, CX3CL1, CXCL1, CXCL10, CXCL11, CXCL12, CXCL14, CXCL2, CXCL8, PF4, PPBP
Column: ijms-12-03740.nxml--a
Caption: methodology provided 3D structures of all human chemokines except: CCL25, CCL28, CXCL16, and CXCL17 (**Table 1**)  A list of all human chemokine structures used. The Protein DataBank (PDB) accession number for all chemokines is listed in Table 1(a). Chemokines in Table 1(b) were modeled from the indicated template PDB structures and are available from the ModBase Database using the Accession ID. The MPQS score is a composite score to describe the model quality, generally scores ≥1.1 are reliable. Statistics from pair-wise alignment for each chemokine against a representative from its subfamily (CCL5, CXCL12, and XCL1) are summarized by the Dali Z-score (values ≥2.0 are reliable), Cα RMSD, and percent sequence identity. CX3CL1 was aligned against CXCL12ChemokineXCL SubfamilyXCL 1CCL SubfamilyCCL1CCL2CCL3CCL4CCL5CCL7CCL8CCL11CCL13CCL14CCL15CCL17CCL20CCL23CCL24CCL26CCL27CXCL subfamilyCXCL1CXCL2CXCL4CXCL7CXCL8CXCL10CXCL11CXCL12CXCL14CX3CL subfamilyCX3CL1

Paper: PMC3131587
